Paper: PMC7015694
Source: Rummagene, which extracts columns of genes from supplementary tables. Genes are given as human symbols even where the study used another organism, and not in the table's order.

Column: aay9392.nxml--Amplified_region
Caption: SYBR Green master mix (Bio-Rad) and a Viia7 Real-Time PCR system (Thermo Fisher Scientific) (**Table 5**)  Primer sequences used for RT-qPCRHBARHBBHBG1 + HBG2HBDHBEGATA1ALAS2BAND3GAPDH
Genes (7): ALAS2, GAPDH, GATA1, HBB, HBD, HBE1, SCN2A
